Gene lists read by software from the paper's tables and supplementary files (Rummagene). Names were converted to human gene symbols, whatever the organism studied; row order is not kept.

Genes (10): DPEP1 ENC1 MMP11 MYEOV NFE2L3 OSBPL3 RNF43 SLC7A11 SLCO4A1 TRIB3
Column: 41419_2021_4174_MOESM1_ESM.docx-2-Gene
Caption: RNA concentration was measured by Nanodrop 2000 (Thermo Fisher Scientific Inc., Waltham, MA, USA), **1**  Supplementary Tables

Paper: PMC8683511
